Paper: PMC7837490
Source: Rummagene, which extracts columns of genes from supplementary tables. Genes are given as human symbols even where the study used another organism, and not in the table's order.

Column: pone.0245858.s005.xlsx-Sheet1-Target_Gene; pone.0245858.s006.xlsx-Sheet1-Target_Gene
Caption: correlations among their expression levels in the three tissues were calculated and reported in **S5 Table**  Pearson’s correlation values between miR-33a and SREBF2 gene expression, and between miR-33b and SREBF1 gene expression.(XLSX)  Click here for additional data file
Genes (15): ACSM5, PPARGC1A, LIPC, MGLL, PRKAA1, SETD7, MLXIPL, ADIPOQ, NCOA1, CROT, SCAP, CPT1A, HNF4A, USF1, NR1H3

Column: pone.0245858.s004.xlsx-Sheet1-Unnamed_0
Caption: of genes and the tissue where each gene expression was analysed is summarized in **S4 Table**  List of genes analysed by qPCR in each tissue (Puig-Oliveras et al., 2016; Ballester et al., 2017; Revilla et al., 2018).(XLSX)  Click here for additional data file
Genes (73): SETD7, PPARGC1A, PEX2, MTTP, EGF, FADS2, FABP4, SLC27A1, NCOA2, RBP4, SLC27A4, PLPP1, ELOVL5, ACSM5, ACSS2, PLCB2, AGPAT2, ANK2, POU2F1, ACSS1, FABP5, FABP1, ELF1, SCD, SREBF1, ALB, DGAT2, APOB, ETS1, DGAT1, ESRRA, NFKB1, SLC2A4, NCOA1, FADS1, PRKAA1, CD36, ADIPOQ, PPARA, CYP2U1, ACAA2, SP1, ATF3, PDHX, CROT, AQP7, PLIN5, SCAP, HADH, HIF1AN, ANGPT1, LPIN1, PNPLA2, TBCK, CYP7A1, USF1, CREG1, FADS3, PLA2G12A, ABCG8, PPARD, FOS, CPT1A, LIPC, FABP3, ELOVL6, APOA2, MGLL, KLF10, IGF2, NCOA6, ARNT, PIK3R1
